Paper: PMC9636173
Source: Rummagene, which extracts columns of genes from supplementary tables. Genes are given as human symbols even where the study used another organism, and not in the table's order.

Column: 41467_2022_34427_MOESM6_ESM.xlsx-S_Fig_6d-Fig_S6d_RNA-seq_data_illustrated_transcriptional_changed_genes_in_siBzw1_compared_with_Control
Genes (73): MAK16 B2M UQCRB SPNS1 PSMD12 ACTB LDHA SMARCE1 SH3BGRL3 RBM27 ANXA5 THBS1 P4HB RPS3A GSTP1 RPS6 RPS13 PPIA ANXA2 SPARC MT2A CHURC1 IFITM3 RNF114 RPL13 H4C3 RPL7 FTL SNRPD2 MYL12B SEM1 MYL12A S100A6 TPI1 SRM CD59 SENP3 EEF1D S100A16 LGALS1 RPL9 ENO1 SERPINE1 RHOC SRGN SSBP1 GNG11 HSPE1 FIP1L1 RPL26 RPS24 RPL18A CD9 RPS27L ITGA5 TMSB4X EFEMP1 BZW1 ICAM2 ARHGDIB GAPDH CAV1 CTSB PSAP NUCLEOLIN CLIC1 ACTG1 TGM2 UTP15 PRSS23 TXN RGS5 HYAL2

Column: 41467_2022_34427_MOESM6_ESM.xlsx-S_Fig_6d-Unnamed_1
Genes (78): MT-CO2 ENO1 SERPINE1 MT-CYB SEM1 H4C3 SMARCE1 UTP15 SRM EEF1D RPS13 RPS24 EFEMP1 PSAP MT-CO3 BZW1 HYAL2 FTL CHURC1 SSBP1 ANXA5 MT-ND4 RPS3A RPS27L B2M ARHGDIB THBS1 RPL9 IFITM3 MAK16 TGM2 S100A6 HSPE1 CLIC1 CAV1 MT2A P4HB RBM27 PPIA PRSS23 LGALS1 NUCLEOLIN RPS6 S100A16 GAPDH RGS5 GSTP1 RPL7 SH3BGRL3 TPI1 ACTG1 CTSB ANXA2 CD9 CD59 SRGN FIP1L1 GNG11 LDHA SENP3 MYL12B RPL13 UQCRB TMSB4X RPL26 RPL18A ITGA5 PSMD12 MYL12A SNRPD2 SPNS1 ACTB RNF114 RHOC SPARC TXN MT-CO1 ICAM2
